Paper: PMC9304896
Source: Rummagene, which extracts columns of genes from supplementary tables. Genes are given as human symbols even where the study used another organism, and not in the table's order.

Column: Table2.XLSX-Sheet2-Unnamed_1
Caption: Click here for additional data file
Genes (21): CELF3, CNOT4, EEF1A1, HNRNPAB, HNRNPCL3, HNRNPH1, HNRNPU, HNRNPUL1, JUP, MSI2, NOVA1, PPP1CA, PTBP1, RBFOX3, RBM4B, RBPMS2, RNF213, RNF34, SNU13, SRPK1, U2AF2
